Paper: PMC10641684
Gene lists read by software from the paper's tables and supplementary files (Rummagene). Names were converted to human gene symbols, whatever the organism studied; row order is not kept.

Column: DataSheet_1.xlsx-NC_vs_CD14-Gene_names
Caption: in CL-monocytes than in, respectively, total NC-, slan−/NC- and slan+/NC-monocytes ( Figures 3B–D ; **Supplementary Table 1**)  Click here for additional data file
Genes (341): SRRM1 MAPK1 VAV1 VSIR SERPINB6 RPL23A PPCS RAB32 TAPBP YWHAG KYNU CES1 PREX1 GBP2 TECR SNAP23 ERAP2 PSME2 RBMX GGH RPL19 ALDH16A1 CNBP EVL ACO2 BASP1 LYN CFP PLBD1 GMIP ANXA6 EML4 SYNE3 S100A8 PSMD5 PGM1 STX11 SACM1L ATP5F1C TAGLN2 NPM1 CBR1 NDUFS6 FKBP4 PPM1F SWAP70 PTPN6 ANP32E IDH3B RNF213 ARHGAP30 ACTR2 BROX TNFAIP8 FGD2 HEBP2 RPL32 HAGH NCKAP1L UQCRC1 DOK2 LRRC25 HK3 HCK COX4I1 STRAP H1-5 C1QBP PRDX1 PGD WASHC4 SPN ITGAX REEP5 VAT1 CPPED1 USP7 WARS1 NAP1L1 PTGES3 UBQLN2 ARRB2 TMT1A RPL35 PLCB2 DCPS TMEM43 P4HB SYNGR2 HNRNPL MAP4 LILRB2 RPS21 NDUFA13 ACOT9 SH3BP1 ITGAL VASP PTPRC COX5B LASP1 UQCRQ NUDT16 OPA1 PSMB3 TAOK3 RPLP1 PAICS ALOX5 CAP1 THYN1 SAMHD1 MVP SFPQ UBE2L6 HK1 COTL1 FMNL1 SUCLG1 ARHGEF2 CTBP1 SH3GLB1 UFL1 ME2 RECQL SEPTIN9 LYZ S100A4 SPCS2 FEN1 TPMT TBXAS1 PGM2 SERPINB9 CTSZ GRN FAH EHD1 TUBA4A EHD4 ELAVL1 EIF3F IFI16 ERH CASP3 SURF4 FKBP1A CAPZA2 AGTRAP LTA4H IGF2R ADA ACTN1 CSTB PREP ACSL1 MBOAT7 ACAA1 PUF60 CYRIA RPS5 SH3KBP1 NDUFA8 RPN2 TES COX5A STK10 YBX1 RENBP ELMO2 SSR4 IVD CAST PIK3AP1 CKAP4 RPL38 PARP1 IDH3A ADA2 VPS4B HADHB HM13 CTBP2 SLC35A4 UNC13D MTCH2 MYOF S100A10 FCER1G KTN1 FABP5 IFI30 SLC25A3 PIP4K2A HADH SRP14 STAT1 CYB5R3 CASP1 OAS3 STX7 COX6B1 PCK2 PLEKHO2 NAGK PSMC3 RAD23B LNPEP RTN4 ARHGEF1 ARPC2 SNX6 SCRN1 AMPD2 TRAF3IP3 CPT2 ATP6V1E1 UBE2L3 SNX5 AP1G1 EHBP1L1 H1-10 EIF4B CNDP2 SIGLEC9 TREX1 HSD17B10 AIF1 DLAT TSPAN14 XPNPEP1 HBB PECAM1 MAT2B PRKCB REL CRKL LCP2 PRTN3 SEC61A1 ARHGAP1 FLII MPO ITPA RPS12 HCLS1 GCA NPC2 SLC25A24 RAB10 IMMT ANXA1 NONO RAB27A ENO1 LPCAT2 POFUT1 TOR4A FGR TARS1 SND1 VDAC2 SLC25A11 YWHAH ARHGAP17 CTSG CD300A SLC25A5 TBCB SOD2 PDS5B NCF4 TCERG1 FBP1 MARCKS CDA LAMP2 ARPC1B NIPSNAP2 CSK SNX2 RO60 PICALM ALDH3B1 OAS2 ARRB1 TCIRG1 SSBP1 ARFIP1 HVCN1 ADK CBL LDHB BLVRA GDI1 OGDH RER1 NME1 DEK DLST DYSF NAAA ITGAM SYNCRIP TIGAR CERT1 AP2M1 KCTD12 NDUFS1 CAT TUBA1C ARAP1 ADPRS PLCG2 PCNA COMT S100A9 NDUFV1 PTPN1 CORO1A C19orf38 PSAP HMOX1 TMPO RDH11 NUCB1 TAP1 NECAP2 ILF2 CYC1 LSM2 CYCS ARPC3 UQCRC2 CAPZB SLC25A20 U2AF2 CTSB LPCAT3 F13A1 RAB14

Column: DataSheet_1.xlsx-SLAN-_vs_CD14-Gene_names
Caption: in CL-monocytes than in, respectively, total NC-, slan−/NC- and slan+/NC-monocytes ( Figures 3B–D ; **Supplementary Table 1**)  Click here for additional data file
Genes (338): SIGLEC9 LCP2 CERT1 RAB27A CAPZB COMT VDAC2 ILF2 UBE2L6 ITPA PTGES3 PPM1F SWAP70 HNRNPA3 NME1 GBP2 ARRB2 HCK CTSZ CAND1 RPS17 PECAM1 S100A9 NDUFS6 SAMHD1 ANXA1 P4HB ABRACL AIF1 RBMX YKT6 IFI16 EIF4B ARHGAP30 CCDC22 NECAP2 HEBP1 PIP4K2A RPL35 SRRM1 RPL19 NIPSNAP2 NAP1L1 RECQL EVL FAH STK10 NPC2 MAT2B HLA-DRB1 NDUFS1 UBQLN2 TUBA4A SF1 SPN VAT1 RPS25 TAPBP GCA S100A4 UQCRC2 CTSB CSK PCK2 CYC1 CNBP SH3GLB1 CNDP2 PREX1 POFUT1 ERAP2 ALDH3B1 CPPED1 NPM1 OAS2 HLA-DPA1 ATP5MG CD300A LASP1 ATP5MK ITGAM PSME1 TPMT ARAP1 AMPD2 CFP IARS2 TOR4A RAB10 ANP32E SSRP1 STX7 MAPK1 PIK3AP1 CYRIA SLC35A4 IMMT RENBP RER1 OPA1 MTCH2 ACO2 CTSG BASP1 AP1G1 RNF213 DNAJB1 OAS3 RPS6KA1 SNRPE RPL23A SEPTIN9 RAB8A PRDX1 ERH NADK ANXA6 TIGAR FLII ALOX5 RPS15 RPLP1 PREP RAB14 SLC25A20 CASP3 CTBP2 CBR1 EHBP1L1 NCKAP1L IGF2R RALY SH3BP1 SLC25A24 ACTN4 SYNCRIP S100A6 NIPSNAP3A ARHGAP17 S100A10 DLAT LAMP2 AP2M1 HCLS1 MRPS34 LYN PSME2 HNRNPA0 PRKCB FBP1 CYB5R3 PTPN6 MNDA ATP5F1C FGR SDCBP PSMD5 SURF4 ARPC2 HVCN1 MAP4 MVP CBL TUBA1C IL16 SPCS2 REEP5 EIF3F VASP PDCD4 PDS5B S100A8 HADHB LNPEP ADPRS PAICS SRSF7 RPL21 HAGH NDUFV1 FEN1 ELAVL1 PSMA2 STRAP CASP1 COPB1 CSE1L TMPO FUS NUCB1 TARS1 IDH3A PTPN1 MBOAT7 ARRB1 PCNA LYZ MARCKS CCDC88B H1-10 RAC2 CISD2 PPCS UNC13D CYCS PTPRC OGDH ACOT9 IDH3B COTL1 GRHPR ARPC1B PGM1 TRAF3IP3 HK1 PLEKHO2 BLVRA EML4 RHOA LRRC25 C1QBP PGD NCF4 TBXAS1 ATG3 DOK2 PSAP TAGLN2 PRTN3 SRSF1 BROX ARPC3 LILRB2 ACSL1 HNRNPH1 MYOF FGD2 HNRNPL ADK SLC25A11 COX5A GNAI3 PGM2 SACM1L NAGK RPL38 KTN1 HSD17B10 RPS5 CSTB TES LDHB SNAP23 RTN4 PLCB2 ELMO2 TCIRG1 STX11 ERP44 TMEM43 MPO HEBP2 ACTR3 TREX1 PACSIN2 SUCLG1 UBE2L3 HK3 STAT1 SFXN3 SOD2 LAMTOR3 SNX5 VAV1 TAP1 SNX2 YWHAG LPCAT2 NUDT16 SERPINB9 LSM2 CORO1C SNRPD1 ALDH16A1 TLR8 SCRN1 YWHAQ SERPINB6 UFC1 ALYREF PLBD1 WARS1 BCAP31 VSIR RPL8 CAPZA2 HMOX1 CRKL H1-5 CPT2 COX5B COX4I1 EHD1 ACTR2 SLC27A3 UQCRQ IVD ME2 TAOK3 PICALM IFI30 RDH11 PGRMC2 NDUFA8 CES1 ADA2 PABPN1 ARF5 SYNGR2 TMT1A LTA4H UBA7 SNX6 YWHAH ITGAX FCER1G CS COX6B1 ATP6V1E1 UQCRC1 KYNU NAAA DHX9 ADA ARHGEF2 REL PSMC3 WASHC4

Column: DataSheet_1.xlsx-SLAN_vs_CD14-Gene_names
Caption: in CL-monocytes than in, respectively, total NC-, slan−/NC- and slan+/NC-monocytes ( Figures 3B–D ; **Supplementary Table 1**)  Click here for additional data file
Genes (396): RBMX WASHC4 MGST1 FGD2 LYN ARPC3 LPCAT2 SERPINB8 OAS1 PIK3AP1 H1-5 RAB10 HCK ARHGEF1 EPB41L3 TOMM70 ALYREF WARS1 ACOT9 MARCKS DOK2 MVP RALY PLEKHO2 DLD NCKAP1L IDH3A EVL ACAA1 RAD23B ANP32B CKAP4 SERPINB9 MTAP TECR S100A4 SRSF7 TMPO FERMT3 SPCS2 C1QBP NIPSNAP2 ENO1 OGDH SNX2 PTPN6 ABR PRTN3 COX4I1 STK10 EHD4 ITPA SEC61A1 NDUFV1 COX5B SFXN3 TMT1A ARL6IP5 GCA VASP SUCLG1 UNC13D RAB32 BLVRA PLCB2 PARP1 IGF2R CASP1 TSPAN14 CCDC88B PCK2 PGM2 KYNU COMT EML4 CPPED1 YWHAH HLA-B AP1G1 NPM1 GGH CAND1 SOD2 VDAC2 ASAH1 OAS2 HYOU1 CAP1 CORO1C GRN FGR NME1 ACTR3 TAOK3 NDUFS1 RHOA ARHGAP30 RDH11 CBL RPS12 PAICS EEF1D NAGK TCIRG1 MPO TBXAS1 PPCS SHTN1 TES ABHD10 NCF4 MTCH2 PECAM1 SYNCRIP CASP3 PTPRC CYCS OTULINL TNFAIP2 LSM2 ELMO2 GDI1 REEP5 TCERG1 NAP1L1 IMPDH2 NDUFA8 PTGES3 IL16 RPL19 ARPC2 SWAP70 CD300A TPT1 RAB27A XPNPEP1 COTL1 EHBP1L1 ARPC1B SCRN1 HBB FAH PTPN1 MANF ITGAM VSIR TOR4A GRHPR DYSF TOM1 DPYD PREX1 CYBB SLC25A24 RPL23A CPVL DCK PIP4K2A GLRX P4HB STX7 SLC25A3 ANXA1 BID GBP2 LCP2 RAC2 HSD17B4 HVCN1 ADK PSMA2 RPS21 DEK SAMHD1 COXFA4 ADA2 HNRNPA3 CSK MYOF ARHGEF2 LYPLA1 CFP DLAT PDS5B RTRAF RPL38 DOCK11 LYZ HDHD5 TAGLN2 DUSP3 AGTRAP ME2 SNX5 SNX6 RENBP CBR1 PSMB3 PRKCB ADPRS TUBA4A ADA REL PSMD5 ERH DLST PFAS IDH3B SRSF1 TLR8 SLC25A11 ERAP2 SPN EHD1 FCER1G EIF3F ELAVL1 ARRB1 IVD SNRPE ALOX5 HM13 FABP5 TNFAIP8 COPB1 FEN1 CORO1A VAT1 NDUFS6 HMOX1 ITGAL MAP4 LPCAT3 CTBP2 TIGAR SDHA F13A1 NCF2 PGM1 SH3GLB1 TLR2 COX5A OAS3 MBOAT7 S100A10 SND1 CYRIA ATP6V1E1 TREX1 CYB5R3 VTA1 APAF1 SLC25A20 CERT1 ARAP1 RPS5 NECAP2 ALDH3B1 HINT1 CAT RTN4 IMMT ANP32E GNB1 TARS1 CAPZB ACO2 SEPTIN9 MAPK1 CNPY2 CAST CNBP HCLS1 TBCB PGD UQCRC1 LAMTOR1 LRRC25 PPM1F SSR4 OPA1 UQCRQ PEA15 PLBD2 NAAA UQCRC2 ANXA6 MTHFD1 HNRNPL AIF1 BASP1 LASP1 SSRP1 UFL1 C19orf38 ELMO1 NUDT16 SSBP1 VAV1 LTA4H ARRB2 CRKL RECQL SERPINB6 SRRM1 ATP5MK ITGAX PLBD1 TAPBP PLAA PLCG2 TPMT BCAP31 S100A9 LAMP2 IFI16 CNDP2 THYN1 CPT2 SLC35A4 HADHB SIGLEC9 RPLP1 TUBA1C DHX9 RAB3D SURF4 FLII PICALM GMIP UBE2L3 ACTR2 NCBP1 H1-10 TMEM43 CDA SLC25A5 STING1 CISD2 CAPZA2 NPC2 LDHB IFI30 DCPS AMPD2 LILRB2 FKBP4 HK3 FUS SH3BP1 HNRNPA0 CES1 SYNGR2 RANBP3 HNRNPH1 TAP1 U2AF2 HAGH CTSG PSME2 DYNC1H1 FMNL1 DNAJB1 CTSB GBE1 ARFIP1 TXN ACTN1 USP7 SNRPD2 RO60 COX6B1 KCTD12 ILF2 ARPC5 PABPN1 POFUT1 HLA-DPA1 CTSZ HK1 RPS6KA1 LNPEP S100A8 PCNA TRAF3IP3 HSD17B10 CSTB CYC1 PRDX1 HEBP2 STX11 ARHGAP1 PREP ALDH16A1 NUCB1 PSMC3

Column: DataSheet_1.xlsx-SLAN-_vs_NC-Gene_names
Caption: in CL-monocytes than in, respectively, total NC-, slan−/NC- and slan+/NC-monocytes ( Figures 3B–D ; **Supplementary Table 1**)  Click here for additional data file
Genes (25): HNRNPA3 HNRNPL RALY NONO RBMX S100A6 SRSF1 PIK3AP1 ADA FUS NDUFA13 PRPF8 ATG3 COXFA4 RPL23 ALYREF HM13 SRSF7 HINT1 SFPQ GGH SNRPE SNRPD1 DHX9 ERH

Column: DataSheet_1.xlsx-SLAN_vs_NC-Gene_names
Caption: in CL-monocytes than in, respectively, total NC-, slan−/NC- and slan+/NC-monocytes ( Figures 3B–D ; **Supplementary Table 1**)  Click here for additional data file
Genes (29): NUDT16 ADA BID ERH SNRPD2 HNRNPH1 SFPQ PABPN1 SRSF7 NDUFA13 SYNCRIP S100A9 RTRAF HNRNPA3 FUS RBMX SRSF1 HADH TOR4A PIK3AP1 DHX9 PTGES3 HLA-DRB1 RALY CTSG HNRNPL ITGAM SNRPD3 HNRNPA0

Column: DataSheet_1.xlsx-SLAN_vs_SLAN--Gene_names
Caption: in CL-monocytes than in, respectively, total NC-, slan−/NC- and slan+/NC-monocytes ( Figures 3B–D ; **Supplementary Table 1**)  Click here for additional data file
Genes (75): RPL35 PIK3AP1 GAA RPL23 PACSIN2 SSR4 CNPY2 ARF5 S100A9 ADA2 TARS1 CTSG TSPAN14 UFC1 HAGH AKR1B1 TXN RAB8A SNRPE F13A1 TMSB10 ELMO1 ANP32E HINT1 FABP5 HLA-DRB1 PICALM SF1 PLBD1 ADA MTA2 BID CYBB FAM120A ERH PFAS DBI S100A8 PRTN3 U2AF2 HM13 HSD17B4 GGH GDI1 COTL1 THYN1 ALDH2 UBE2L6 ABRACL HNRNPA0 KCTD12 CPVL PSMD7 PLBD2 COXFA4 CTSB ITGAM RAB27A LAMTOR1 ATG3 P4HB CHMP4B ADPRS COX5B NPM1 CES1 LYZ EVL DPP7 LRRFIP1 TNFAIP2 SCRN1 ACTN1 NCF2 GCA

Column: fimmu-14-1287656.nxml--proteins_more_expressed_in_slan
Caption: respectively, slan−/NC- and slan+/NC-monocytes, than in the related counterparts ( Figure 3E ; Supplementary **Table 1**)  Most relevant differentially expressed proteins between slan+/NC- and slan−/NC-monocytes (P value ≤ 0.05 and fold-change ≥ 2)SymbolSNRPEPIK3AP1RAB8ABIDADAARF5IGHG1PICALMproteins more expressed in slan−/NC-monocytesCTSGPRTN3NUMA1ITGAMELANELYZS100A9CPVLTARSHLA-DRB1HINT1GGHTSPO
Genes (20): BID PIK3AP1 CTSG LYZ NUMA1 PICALM ADA S100A9 TARS1 ELANE HINT1 ITGAM RAB8A HLA-DRB1 GGH CPVL SNRPE PRTN3 TSPO ARF5
